Paper: PMC8346562
Gene lists read by software from the paper's tables and supplementary files (Rummagene). Names were converted to human gene symbols, whatever the organism studied; row order is not kept.

Column: 41598_2021_Article_95669.nxml--Gene
Caption: the IFHA and International Stud Book Committee (ISBC). In our previous studies, we targeted 1**2**  Allelic frequencies of non-synonymous substitutions identified in candidate genes for gene-doping controlFreqFGF2ZFATCKMGH1VEGFAPCK1
Genes (6): CKM, FGF2, GH1, PCK1, VEGFA, ZFAT
